Paper: PMC10251908
Source: Rummagene, which extracts columns of genes from supplementary tables. Genes are given as human symbols even where the study used another organism, and not in the table's order.

Column: animals-13-01816.nxml--Cytokines
Caption: inflammatory cytokines produced during coccidiosis and necrotic enteritis and bone remodeling is illustrated in **Table 1**  Role of innate immune cells and inflammatory cytokines produced during coccidiosis and necrotic enteritis in osteoimmune systemNatural killer cellsIL-1βIL-6IL-8IL-12TNF-αIFN-γIL-2IL-3IL-4IL-9IL-10IL-13IL-17IL-22CD4+CD8+
Genes (9): IL22, IL9, IL10, IL2, IL3, IL17A, IL4, IL6, IL13
